Paper: PMC10940857
Gene lists read by software from the paper's tables and supplementary files (Rummagene). Names were converted to human gene symbols, whatever the organism studied; row order is not kept.

Column: can-23-1237_figure_s3_suppsf3.pdf-3-Unnamed_16
Genes (6): BTG1 CDC5L CDKN1A CDKN1B E2F5 EIF5
